Paper: PMC10750250
Gene lists read by software from the paper's tables and supplementary files (Rummagene). Names were converted to human gene symbols, whatever the organism studied; row order is not kept.

Column: Table2.docx-0-Gene
Caption: Click here for additional data file
Genes (5): NOP58 HK2 ENO1 LDHA PKM
